Gene lists read by software from the paper's tables and supplementary files (Rummagene). Names were converted to human gene symbols, whatever the organism studied; row order is not kept.

Genes (19): ACP2, ACYP1, BIN1, DDB2, EIF2B2, GPR141, INTS8, MADD, MLH3, MS4A4A, MS4A6A, MYBPC3, NR1H3, NUP88, POLR2L, PSMC3, RABEP1, SPI1, TP53INP1
Column: 41467_2021_21823_MOESM7_ESM.xlsx-Sheet1-Unnamed_6
Caption: 3a, Table 2, Supplementary Data 3, including BIN1, CD2AP, GPR141, MS4A4A, MS4A6A, RABEP1, SPI1, TP**5**  Supplementary Data 5

Genes (10): GPR141, INTS8, MS4A4A, MS4A6A, MYBPC3, NUP88, POLR2L, RABEP1, SPI1, TP53INP1
Column: 41467_2021_21823_MOESM8_ESM.xlsx-Sheet1-Unnamed_2
Caption: to test for causal association between hQTL and eQTL effects in monocytes at the 2**6**  Supplementary Data 6

Genes (6): BIN1, GPR141, RABEP1, SPI1, SPPL2A, ZYX
Column: 41467_2021_21823_MOESM9_ESM.xlsx-Sheet1-Supplementary_Table_7
Caption: BIN1, MS4A and ZYX loci and proposed their likely mechanism of action (Supplementary Data **7**)  Supplementary Data 7

Paper: PMC7955030
